Paper: PMC10797669
Source: Rummagene, which extracts columns of genes from supplementary tables. Genes are given as human symbols even where the study used another organism, and not in the table's order.

Column: ijmsv21p0464.nxml-Table_1-Symbol
Genes (7): IL17A MMP9 VEGFA FGF2 IL6 MMP2 IL10
